Paper: PMC11910230
Source: Rummagene, which extracts columns of genes from supplementary tables. Genes are given as human symbols even where the study used another organism, and not in the table's order.

Column: jci-135-185217-s115.xlsx-Sheet1-Supplementary_Table_2_Mass_cytometry_panels_for_each_immune_cell_type
Genes (27): B3GAT1 CD2 CD38 CD4 CD69 CD7 CXCR6 ENTPD1 EOMES GNLY GZMA GZMB GZMK KIR2DS1 KIR2DS2 KLRC2 KLRF1 KLRK1 LAMP1 NCAM1 NCR3 PTPRC SELPLG SH2D1A SLAMF6 TYROBP ZBTB16

Column: jci-135-185217-s115.xlsx-Sheet1-Unnamed_4; jci-135-185217-s116.xlsx-T_cells-Supplementary_Table_3_Differentially_expressed_proteins_in_cell_types_AUC_0_6
Genes (31): AHR B3GAT1 CCR2 CCR4 CCR6 CCR7 CD38 CD4 CD40LG CD69 CD96 CTLA4 CX3CR1 CXCR3 CXCR5 ENTPD1 GATA3 GZMB GZMK HNF1A ICOS IL7R ITGAE KLRB1 MX1 NCAM1 PTPRC SH2D1A SPI1 TBX21 TIGIT

Column: jci-135-185217-s115.xlsx-Sheet1-Unnamed_8
Genes (26): BCL2 CD19 CD22 CD24 CD27 CD274 CD38 CD4 CD40 CD5 CD52 CD83 CD86 CR2 CXCR5 ENTPD1 FAS FCER2 FCRL4 MME NCAM1 PTPRC SDC1 SLAMF7 TBX21 TLR9

Column: jci-135-185217-s115.xlsx-Sheet1-Unnamed_12
Genes (33): CCR2 CD14 CD163 CD180 CD274 CD36 CD38 CD4 CD68 CD74 CD84 CD86 CLEC4C CLEC9A CSF1R CX3CR1 ENTPD1 FCGR1A FOLR2 FPR1 FUT4 HMOX1 IL3RA IRF8 MARCO MRC1 NCAM1 PTPRC SIGLEC5 THBD TLR4 TLR9 XCR1

Column: jci-135-185217-s116.xlsx-Myeloid-Supplementary_Table_3_Differentially_expressed_proteins_in_cell_types_AUC_0_6
Genes (30): CCR2 CD14 CD163 CD180 CD274 CD36 CD38 CD4 CD68 CD74 CD84 CD86 CLEC4C CLEC9A CX3CR1 ENTPD1 FCGR1A FOLR2 FPR1 FUT4 HMOX1 IL3RA IRF8 MARCO MRC1 NCAM1 PTPRC SIGLEC5 THBD TLR9

Column: jci-135-185217-s116.xlsx-B_cells-Supplementary_Table_3_Differentially_expressed_proteins_in_cell_types_AUC_0_6
Genes (25): AICDA BCL2 CD19 CD22 CD24 CD27 CD274 CD38 CD40 CD5 CD52 CD86 CR2 CXCR5 ENTPD1 FAS FCER2 FCRL4 ISG15 MME PTPRC SDC1 SLAMF7 TBX21 TLR9

Column: jci-135-185217-s116.xlsx-NK_cells_others-Supplementary_Table_3_Differentially_expressed_proteins_in_cell_types_AUC_0_6
Genes (21): B3GAT1 CD2 CD38 CD4 CD7 ENTPD1 EOMES GNLY GZMA GZMB GZMK KLRK1 LAMP1 NCAM1 NCR3 PTPRC SELPLG SH2D1A SLAMF6 TYROBP ZBTB16

Column: jci-135-185217-s119.xlsx-Sheet1-Supplementary_Table_6_Mass_cytometry_panel_for_T_cells_in_the_validation_dataset
Genes (22): AHR B3GAT1 CCR2 CCR7 CD14 CD27 CD4 CD40LG CD69 CD96 CTLA4 CX3CR1 CXCR3 CXCR5 ENTPD1 ICOS IL7R KLRD1 KLRK1 NCAM1 SPI1 TIGIT
